Paper: PMC6342949
Gene lists read by software from the paper's tables and supplementary files (Rummagene). Names were converted to human gene symbols, whatever the organism studied; row order is not kept.

Column: 41598_2018_Article_36319.nxml--Gene
Caption: a significantly different mutation rate between LN-negative and LN-positive groups, as shown in Table **2**  Genes with significantly different mutation rate between LN-negative and LN-positive groupsDSTPCNTLRP1BHERC2RB1ZDBF2PCDH15PREX2TNIKXIRP2ZNF536DNAH7VPS13CTP53MUC16BIRC6BRCA1CECR2CNTNAP5DUSP27PCDH19PDE4BRP1SITPRTRPS1PLD5
Genes (26): BIRC6, BRCA1, CECR2, CNTNAP5, DNAH7, DST, HERC2, LRP1B, MUC16, PCDH15, PCDH19, PCNT, PDE4B, PLD5, PREX2, RB1, RP1, SI, TNIK, TP53, TPR, TRPS1, VPS13C, XIRP2, ZDBF2, ZNF536
